Paper: PMC5404761
Gene lists read by software from the paper's tables and supplementary files (Rummagene). Names were converted to human gene symbols, whatever the organism studied; row order is not kept.

Column: pone.0176258.s010.xlsx-Sheet1-Human_ortholog_ecoliwiki_net
Caption: Human orthologs to E. coli genes involved in stress-induced mutation.Human orthologs of E. coli genes identified by Al Mamun, et al. [43].(XLSX)  Click here for additional data file
Genes (19): LIPT2, SRM, MT-ND5, SDHB, POLA1, GPI, MT-CO2, RBKS, MT-ND1, XPNPEP3, HSCB, OAT, COQ2, GNE, MTHFS, FBXO3, LONP2, NDUFS1, MDH2

Column: pone.0176258.s010.xlsx-Sheet1-Human_ortholog_Pantaxa_Compara_R22
Caption: Human orthologs to E. coli genes involved in stress-induced mutation.Human orthologs of E. coli genes identified by Al Mamun, et al. [43].(XLSX)  Click here for additional data file
Genes (16): COQ2, LIPT2, SDHB, MT-ND5, NDUFS1, LONP1, MT-ND1, SRM, HSCB, MDH2, COQ6, GPI, RBKS, COQ5, GNE, POLDIP2

Column: pone.0176258.s010.xlsx-Sheet1-ENSEMBL_ID
Caption: Human orthologs to E. coli genes involved in stress-induced mutation.Human orthologs of E. coli genes identified by Al Mamun, et al. [43].(XLSX)  Click here for additional data file
Genes (18): NDUFS1, SRM, POLDIP2, NDUFS2, OAT, RBKS, COQ5, MTHFS, GNE, SDHB, HSCB, XPNPEP3, LIPT2, COQ6, LONP1, MDH2, GPI, COQ2
